Paper: PMC8368220
Gene lists read by software from the paper's tables and supplementary files (Rummagene). Names were converted to human gene symbols, whatever the organism studied; row order is not kept.

Column: 41467_2021_25271_MOESM1_ESM.xlsx-SF9_aii-Unnamed_9; 41467_2021_25271_MOESM2_ESM.xlsx-SF9_aii-Unnamed_9
Caption: of the Source Data file. The original incorrect version of Source Data (Supplementary Information **1**)  Supplementary Information 1
Genes (11): BBS9, C12orf57, C2, C3, C4A, C5, C6, C7, C9, PLAC8, SUPT20H

Column: 41467_2021_25271_MOESM1_ESM.xlsx-SF9_bc_dii-Unnamed_7; 41467_2021_25271_MOESM2_ESM.xlsx-SF9_bc_dii-Unnamed_7
Caption: of the Source Data file. The original incorrect version of Source Data (Supplementary Information **1**)  Supplementary Information 1
Genes (10): C12orf57, C2, C3, C4A, C5, C6, C7, C9, PLAC8, SUPT20H

Column: 41467_2021_25271_MOESM1_ESM.xlsx-SF9_eii-Unnamed_6; 41467_2021_25271_MOESM2_ESM.xlsx-SF9_eii-Unnamed_6
Caption: of the Source Data file. The original incorrect version of Source Data (Supplementary Information **1**)  Supplementary Information 1
Genes (9): C12orf57, C2, C3, C4A, C5, C6, C7, C9, SUPT20H
